Gene lists read by software from the paper's tables and supplementary files (Rummagene). Names were converted to human gene symbols, whatever the organism studied; row order is not kept.

Genes (6): ADIPOQ, RARRES2, IL34, ITLN1, RETN, LEP
Column: ijms-21-03570.nxml--Biochemical_Factors

Paper: PMC7278967
